Paper: PMC10985108
Gene lists read by software from the paper's tables and supplementary files (Rummagene). Names were converted to human gene symbols, whatever the organism studied; row order is not kept.

Column: 41420_2024_Article_1930.nxml-Table_2-target_pre-miRNA_name
Genes (5): DNMT1, EGR1, ESR2, EZH2, MYC

Column: 41420_2024_Article_1930.nxml-Table_2-TF
Genes (7): DNMT1, EGR1, ESR2, EZH2, JUN, MYC, RUNX3
